Paper: PMC8904931
Gene lists read by software from the paper's tables and supplementary files (Rummagene). Names were converted to human gene symbols, whatever the organism studied; row order is not kept.

Column: fcell-10-828947.nxml--Gene
Caption: testis were almost always sex-biased, while this is less common in ovary (Figure 1; **Table 2**)  Transcriptome abundance of major sex-biased genesTestis (TPM)ZP4ERCC6SMYD3CCNA1PerilipinCCNB1ZP3AKT1S1ZP2CD63CD9ALDH1aeEF2HSP90βIP6K2IPO5DNM1lTEX55ODF2UPPCABYRspPRFUAP1AKAP4spSPF
Genes (17): ZP4, CD63, TEX55, SMYD3, ZP2, CD9, UAP1, IPO5, CCNA1, AKAP4, ZP3, AKT1S1, CCNB1, ODF2, CABYR, ERCC6, IP6K2
